Source: Rummagene, which extracts columns of genes from supplementary tables. Genes are given as human symbols even where the study used another organism, and not in the table's order.

Genes (22): CTBP2, LMTK2, MAP3K1, ITGA6, EHBP1, MSMB, JAZF1, SLC25A37, FGFR2, POU5F1B, PDLIM5, DAB2IP, MRPS30, THADA, ECHDC1, HNF1B, LSP1, NKX3-1, EEFSEC, SLC22A3, TOX3, TET2
Column: v1.xml-Table_I-Reported_Genes

Paper: PMC4089860
